Source: Rummagene, which extracts columns of genes from supplementary tables. Genes are given as human symbols even where the study used another organism, and not in the table's order.

Genes (9): BGLAP, BMP2, CTSK, IBSP, MMP9, NFATC1, RUNX2, TNFSF11, VDR
Column: main.nxml-Table_1-Gene

Paper: PMC12362118
